Source: Rummagene, which extracts columns of genes from supplementary tables. Genes are given as human symbols even where the study used another organism, and not in the table's order.

Genes (5): ARF1 REXO2 OTULIN SHARPIN PMVK
Column: 12969_2025_Article_1154.nxml-Table_1-Gene

Paper: PMC12560417
